Paper: PMC13707041
Gene lists read by software from the paper's tables and supplementary files (Rummagene). Names were converted to human gene symbols, whatever the organism studied; row order is not kept.

Column: v1.xml-Table_2-Gene
Genes (10): F3 TGFB2 PMEPA1 JUN OSBP2 TMEM176B MT1F SCARA5 MT1G B3GNT7
